Paper: PMC5890977
Gene lists read by software from the paper's tables and supplementary files (Rummagene). Names were converted to human gene symbols, whatever the organism studied; row order is not kept.

Column: pone.0194310.s004.docx-0-Gene
Caption: with ATF4 an ER stress transcription factor and JUN proto-oncogene (AP-1 transcription factor subunit) **S4 Table**  Gene/gene and protein-protein interactions of ASB gene family using Cytoscape.(DOCX)  Click here for additional data file
Genes (18): ASB1, ASB10, ASB11, ASB12, ASB13, ASB14, ASB15, ASB16, ASB17, ASB18, ASB2, ASB3, ASB4, ASB5, ASB6, ASB7, ASB8, ASB9
